Paper: PMC3504405
Gene lists read by software from the paper's tables and supplementary files (Rummagene). Names were converted to human gene symbols, whatever the organism studied; row order is not kept.

Column: TSWJ2012-708292.pdf-0-Target_gene_symbol
Genes (12): ABCG2 ACACA AFP APP BAD BCL2 BCL2L1 BIRC2 BIRC3 BIRC5 BRD2 MMP2

Column: TSWJ2012-708292.pdf-1-Target_gene_symbol
Genes (15): CCNB1 CCND2 CCNE1 CXCL8 GCG GDF15 HIF1A IFNB1 IL1B IL6 LDLR MCL1 MMP1 MMP16 MMP9
